Paper: PMC13528934
Gene lists read by software from the paper's tables and supplementary files (Rummagene). Names were converted to human gene symbols, whatever the organism studied; row order is not kept.

Column: jci-136-195121-s123.xlsx-NFATC4_regulated_genes_Fig3-Gene_name; jci-136-195121-s123.xlsx-NFATC4_regulated_genes_Fig3-gene
Genes (179): EFNB3, DDX50, NCAM1, RALA, RNF111, VPS25, SRPRA, C1QBP, BHLHE22, LAMB2, DENND4A, ZNF827, METTL3, TLCD2, CD2AP, STMN3, COMP, DYRK1A, RNPS1, PRKAR2B, PSD3, ID4, RAB27A, RNMT, GPR137, ERGIC2, RTF1, UTP6, CYP27C1, A1BG, PNISR, NDNF, MDK, KMT2E, GPX8, EPN2, PGPEP1, WARS2, SUDS3, NSRP1, JUND, MT-CO3, LTBP3, COL6A2, ZFP91, AEBP1, IGFBP3, SMTN, DCP1A, PLOD2, COL18A1, HOXB7, USP20, C1QTNF2, ATP6V1A, ZNF275, SCFD1, TSPAN2, USP22, MMP2, MRC2, MCCC2, KIF16B, CAB39, CAMK2D, NBAS, YY1, NES, ARL13B, POU2AF3, MDM4, FBXO9, ZBTB40, FMO1, BRD7, HSD17B4, PAM, ANKRD36, NAT10, ANAPC5, TPM1, ERO1B, DTX3, UBR4, ELFN1, RNF2, EXOSC6, TNN, VPS50, ALDH18A1, RNF38, ME3, RAB14, CLASRP, ZFR, WDR43, MAP2K4, USP18, PLSCR4, STAU1, PPP2CB, SAMD11, TBC1D10B, GUCY1A1, CDC42SE1, CCDC8, EGR3, C17orf58, ELOF1, RCAN2, NLK, ADAMTS19, NFYB, POSTN, NOTUM, CPSF6, BTBD10, COL1A1, GLI1, BOC, SORCS2, EFS, LARS2, EIF4E, ARNT2, MEST, RBM6, PGBD1, RPS6KA5, LRPAP1, TBCCD1, TCTN1, PMEPA1, DCTN1, ZNF160, TRAK1, WWP1, PAXIP1, CTDP1, TBC1D20, SERINC1, THSD4, UBQLN1, ATL3, AVL9, PTK7, PPIG, PLPPR2, NCOR1, SEMA3B, NCKAP1, MT-ND1, EYA3, PRORP, ZNFX1, CHPF, ACAD11, MT-CYB, PLPP5, NKIRAS1, CYFIP1, GCC2, NDUFS5, ST6GALNAC5, PDCD7, ALG1L2, TCEA1, PEG10, RNASEH1, LRRC17, LMF1, RIPOR1, TMCO1, CTHRC1, BABAM2, CRTC3, CRY1, MAPKBP1, NR1H2

Column: jci-136-195121-s123.xlsx-NFATC4_regulated_genes_Fig3-label
Genes (6): IGFBP3, ME3, EFNB3, ID4, MDK, COL18A1

Column: jci-136-195121-s123.xlsx-Fig5_ACTA2-Unnamed_2
Genes (36): CLIC1, DIO2, F11, BAG6, CD80, F8, ELSPBP1, C7, C3, NDUFA2, PLEKHM1, F5, F12, F3, C2, WHR1, MAB21L3, CENPX, UBA7, C9, F2, ACKR2, F9, GPANK1, C12orf57, ARHGEF15, ATP5PF, ENPP3, USE1, C6orf47, F7, C4A, MSH5, C6, F10, C5

Column: jci-136-195121-s123.xlsx-Fig2_CCL151_significant_stifne-Gene_names
Genes (480): PFKFB3, TOR1AIP1, AHNAK, EIF3G, PSEN1, RALBP1, EXOC1, DBN1, TOP2B, PIEZO1, RBM10, GIT2, COBLL1, SMARCA1, SART1, ASAP1, SIPA1L1, SSB, TBC1D22A, SLC39A7, TAGLN, INTS12, RAD18, CSDC2, CPSF1, ZCCHC8, NAV3, ATXN2L, RBBP6, SPIRE1, FNBP4, EP300, CDS2, CHAMP1, CIBAR1, EIF4B, MPDZ, MAPK14, PDXDC1, BAG3, PABPN1, SRPK1, CDK12, MBLAC2, HDGFL3, MYPN, PPP1R12A, WNK1, PLEKHF2, AP3B1, REPS1, TRIOBP, SCRIB, RALGAPA1, BCAS3, PHIP, WRNIP1, LEO1, XPR1, LMNA, CCPG1, SFSWAP, BCL7B, NUP188, PABIR1, HDGFL2, ESF1, ESYT2, CCAR2, SUFU, TCF20, HDLBP, PARVA, IRS2, SRSF10, KPNA4, RIC1, NFIC, PCF11, PTPN11, GBF1, ATP2B1, ATXN2, PLEKHA3, OXR1, AMPD2, AKT1, SUDS3, MAST2, VAMP4, PTPN14, NCBP1, HDAC2, ARFGEF2, CHAF1A, PRPF38A, ZEB1, PUM2, PHF14, NCAPD2, ATRX, TRIM28, HSF1, MED1, RPS6KA4, TMPO, AATF, NEXN, YIPF1, NUCKS1, MYO18A, PPFIBP1, MAP1A, RETREG3, CSNK1D, RTN4, SLC35A5, LATS1, DOCK7, EIF4G3, ULK1, LRCH4, PRPF6, SIPA1, PLEC, USP8, TRIM2, TBC1D9B, THRAP3, STARD13, DYNC1LI1, TNS1, CERS2, RBM12B, MAP3K2, SASH1, UBAP2L, MRE11, CBLB, ERC1, RPS6, NAA30, EHD2, U2AF2, KCNMA1, BICD2, CNOT2, RANBP3, RPL30, SH3BP4, SCML2, DLC1, MEPCE, LUZP1, EVA1B, TRAFD1, USP47, KIF1C, HIRIP3, FRMD4A, SRFBP1, SLK, POLR3E, SEC22B, SLC9A7, CAV2, CCNL1, NDRG3, FMN2, TBC1D10B, SLC20A2, STX7, RANGAP1, BCLAF1, ACIN1, PVR, DPYSL3, AKAP8, PPM1G, DDX20, GTF2F1, MAGED2, BIRC6, CLIC6, AEBP2, CACNA1C, CNOT12, PTPN13, UBR4, RAB11FIP1, BOP1, ABLIM3, FARP1, NUFIP2, ZC3H7B, PDCL, NOM1, SORBS3, ADNP, USP16, RB1, MAX, DDX17, PCYT1A, DPYSL2, FAM91A1, RABL6, NUP214, EPRS1, AP3D1, TJP2, LMOD1, RIPOR1, GRIPAP1, C2CD2L, PNN, PRKAR2B, LMO7, PATL1, PHF6, FKBP15, SYMPK, ABCF1, PRKAA1, IRS1, ZDHHC5, CAV1, NEO1, RANBP2, CARHSP1, TBC1D4, TNRC18, ARAP1, CHD4, SRSF9, GOLM2, RALY, RPS3, ATG16L1, MAF1, GPATCH4, SPAG9, EEF1D, BCL2L13, TCF3, MCMBP, DAXX, PSIP1, HMGN3, PUS1, CASC3, HELZ, RBM15B, PTBP1, OSTF1, IWS1, EHBP1, PCM1, SLC4A4, PRP4K, FHOD1, ENAH, MARCKS, LARP7, PACS1, SRGAP2, LRRFIP2, RASA3, TSLIG2, DNAJC2, ARID3A, HMGA1, CAVIN3, BCL9L, GAB2, CPSF2, ATN1, TMX2, AGTPBP1, PRRC2C, LARP1, SOS1, KLF10, MCM2, PAK1, LIMD1, MAMLD1, TP53BP1, SF3B1, AAK1, HDGF, TUBA1C, LSM14A, SMTN, CAMSAP2, LEMD3, FILIP1L, NUP205, FXR1, EIF4EBP1, MKI67, RAB12, RBM34, TCOF1, SYTL2, SPINDOC, KMT2D, RRBP1, AVEN, PRCC, FOXK1, PAWR, SMARCAD1, EIF5B, SUPT6H, TOP2A, SNX1, FXR2, SYDE1, SP100, GPATCH1, OSBPL11, PDS5B, CCDC86, NSUN2, ODAD1, ARL6IP4, PPP2R5E, DKC1, SRRM1, TNS3, CTU2, ERBIN, UNC45A, TRIP10, ARAF, TP53, MRC2, SPEN, HECW2, PAF1, TBC1D2B, LARP1B, CAMSAP1, FAM193A, YTHDC1, SLC15A3, TEX2, SPTBN1, RANBP10, MAPRE3, TMF1, ARHGAP5, INPP5F, DLGAP4, NMT2, JUND, NCOR2, DGCR8, GATAD2B, GPATCH8, TERF2IP, ASPSCR1, WDR44, PXN, CAVIN2, ZNF532, MDFIC, CEP170, SLC17A5, FAM174C, PRR12, GLCCI1, IGF2R, PBRM1, CSNK1E, HTATSF1, ARHGAP21, CEP170B, CBX3, CAP1, RAB3GAP1, CIRBP, UTP14A, RIC8A, UPF1, SON, ILF3, NCAPG, EPN2, CTNNA2, G3BP2, SART3, PRKD3, USP24, HERC2, AFAP1, CDC42BPB, RAI14, SEC16A, CNN3, CLASP1, SETX, ADSL, CDC42EP3, SKA3, VPS4A, AKAP11, FOXJ2, GOLPH3, NOL8, ARHGAP12, DENR, PEAK1, PDZRN3, SH3PXD2A, ARHGEF10, POGZ, AKAP12, AHNAK2, TRPT1, GPRC5A, FOXO3, NMD3, MTSS2, SACK1D, TJAP1, ZMYM4, NAV1, DCP1B, CAVIN1, EPS15L1, WDR11, ABL2, PGM2L1, WDR62, NHSL1, CLINT1, CLGN, AKAP17A, EDC4, NUP93, TRIP12, NHERF2, UFL1, SRGAP1, CTPS2, SLU7, NES, ZC3H4, RHBDF1, LRRFIP1, KTN1, PPIP5K2, EPB41L3, CCNE2, RNASEH1, BCL7C, SMARCC2, ATAD1, SLC16A1, PARD3, POLR2A, JCAD, AMOTL2, RELL1, RSF1, KLC2, DCBLD2, CASKIN2, SRRM2, TRPV2, TOM1L1, STK11IP, BOD1L1, LIG1, EIF4EBP2, PRRC2A, RELCH, ZC3H13

Column: jci-136-195121-s123.xlsx-Fig_S1-Gene_names
Genes (53): LIMD1, UPF1, EIF4EBP2, MAPK14, RPS6, IRS1, MCM2, ABCF1, RPS6KA4, LATS1, DLC1, EP300, HDAC2, GTF2F1, PTPN11, AKT1, MAX, CARHSP1, TBXT, CSNK1D, CAP1, PXN, CAV2, DGCR8, RB1, USP16, RSF1, FOXO3, HSF1, MRE11, SLC39A7, SRSF10, MAPRE3, PARVA, RPS3, SSB, GAB2, MAF1, WDR62, DPYSL2, HMGA1, CERS2, PRKAR2B, IWS1, EIF4EBP1, PPIP5K2, USP8, PSEN1, SYMPK, TP53, TOP2A, NCBP1, PAK1

Column: jci-136-195121-s123.xlsx-Fig_S7-Unnamed_119
Genes (150): DLC1, FOS, DHCR7, FBXO31, DBN1, HMGA1, PXN, NPM1, BAG3, BCL6, RPS3, PARVA, MAPK1, PPP1R12A, MAPRE3, ADD1, NEDD4L, PAK1, SGTA, USP15, TSC2, TAOK3, LMNA, GYS1, MAPK14, PSEN1, LATS1, CDK12, WASF2, FGFR1, NSFL1C, STMN1, ABI1, FOXC2, ATP7A, AKT1S1, PML, TWIST1, RPS6KA3, STK3, CBX3, DNM1L, ITGA2, PIK3C2A, SSB, NFKB2, LIG1, MDC1, SMC3, EEF2, TBC1D4, CDC5L, RPTOR, AKT1, RPS6KB2, PDCD5, FOSL1, MYH10, NCBP1, MAP3K5, GSK3B, ZFP36L1, NFKB1, RGS3, DPYSL2, VASP, PTPN12, WWTR1, NR3C1, NME1, DPYSL3, NOP58, CD44, PRKAB1, PARN, ULK1, SOS1, GAB2, USP8, ROCK1, HSF1, FLNA, GTF2F1, MAPK7, NDEL1, DBNL, ARHGAP35, FOXK2, LIMA1, SNAP23, SF3B1, RPS6KB1, MTOR, EEF1D, PFKFB3, EIF4B, STIM1, PPP2R5A, STK39, PDCD4, PPIP5K2, TOP1, UPF1, PGRMC1, CLASP2, KLC2, BAD, BRAF, NOLC1, RPS6, ARNT, PLCB3, SLK, OXSR1, EIF4EBP2, DNM1, CAV2, SQSTM1, RPS6KA4, CARHSP1, JUNB, TCF7L2, CSNK1E, USP16, CTTN, SSH1, PALLD, MCM2, ANP32B, DAP, IRS1, SRSF10, PRKD1, NFATC1, ARHGEF2, GJA1, TP53BP1, LASP1, DNMT1, AKT2, EIF4EBP1, SIRT1, ARRB1, LRP1, TRIM28, FOXO3, PRKAR2B, HMGN1, PRKAA1, YBX1
